Paper: PMC11600025
Gene lists read by software from the paper's tables and supplementary files (Rummagene). Names were converted to human gene symbols, whatever the organism studied; row order is not kept.

Column: main.nxml-Table_1-Gene_name
Genes (7): DNAJB1, FOS, HSPA1B, HSPA6, IER5, JUN, RHOB

Column: main.nxml-Table_2-Gene_name
Genes (23): BAG3, CHAC1, CLC, CXCL8, DDIT4, DNAJA4, DNAJB1, EPX, FOS, HSPA1B, HSPA6, HSPB1, HSPH1, IER5, JUN, MSMO1, MXD1, RGS2, RHOB, SESN2, TSPYL2, TXNIP, ZFAND2A

Column: main.nxml-Table_3-Gene_name
Genes (17): AHR, ANXA1, CCL4, CITED2, CLC, CXCL8, EGR1, EPX, FOS, KLF6, NFKBIA, PMAIP1, RAB11FIP1, STK17B, TIPARP, TNF, TSC22D3
